Paper: PMC11474164
Gene lists read by software from the paper's tables and supplementary files (Rummagene). Names were converted to human gene symbols, whatever the organism studied; row order is not kept.

Column: can-23-3804.nxml-Table_1-Gene_Name
Genes (9): CREBBP, FPGS, MSH2, MSH6, NR3C1, NSD2, NT5C2, PRPS1, TP53
